Paper: PMC7484840
Gene lists read by software from the paper's tables and supplementary files (Rummagene). Names were converted to human gene symbols, whatever the organism studied; row order is not kept.

Column: CAS-111-2472-s003.docx-0-Genetic_Alteration
Caption: Table S2  Click here for additional data file
Genes (53): ABL1 ANKRD26 ASXL1 ASXL2 ATRX BCOR BCORL1 BRAF CALR CBL CEBPA CSF3R CUX1 DDX1 DNMT3A ETV6 EZH2 FBXW7 GATA1 GATA2 GNAS HRAS IDH1 IDH2 IKZF1 JAK2 JAK3 KDM6A KIT KMT2A KRAS MPL NOTCH1 NPM1 NRAS PDGFRA PHF6 PTEN PTPN11 RAD21 RUNX1 SETBP1 SF3B1 SMC1A SMC3 SRSF2 STAG2 TET2 TP53 U2AF1 WT1 ZBTB7A ZRSR2
